Source: Rummagene, which extracts columns of genes from supplementary tables. Genes are given as human symbols even where the study used another organism, and not in the table's order.

Genes (6): ATP5PF F3 F7 F8 F5 F2
Column: 12866_2025_Article_3873.nxml-Table_1-Formula

Paper: PMC11956497
